Paper: PMC8434610
Gene lists read by software from the paper's tables and supplementary files (Rummagene). Names were converted to human gene symbols, whatever the organism studied; row order is not kept.

Column: molecules-26-05392.nxml--Target
Caption: iNOS, COX2 and MMPs (1, 8, 9 and 13). Oligonucleotide sequences are reported in **Table 2**  qRT-PCR primer sequencesIl-1ßIl-6iNOSCOX2MMP1MMP8MMP9MMP13GAPDH
Genes (6): MMP9, MMP8, GAPDH, MT-CO2, MMP1, MMP13
